Gene lists read by software from the paper's tables and supplementary files (Rummagene). Names were converted to human gene symbols, whatever the organism studied; row order is not kept.

Genes (9): AFF2, ATIC, KLHL2, PTK2, RERE, RNF217, RNF220, SLAIN1, WDR37
Column: ijgm-16-1491.nxml--Gene_Symbol
Caption: AML patients (Figure 2). The basic characteristics of the 10 circRNAs are shown in **Table 2**  Basic Characteristics of These 10 circRNAsWDR37RNF220PTK2AFF2KLHL2RERERNF217SLAIN1ATIC

Paper: PMC10145421
